Gene lists read by software from the paper's tables and supplementary files (Rummagene). Names were converted to human gene symbols, whatever the organism studied; row order is not kept.

Genes (10): ADA CARD9 CYBA IFNGR1 IRF4 LCK LRBA LYST PRF1 PTPRC
Column: fimmu-09-02397.nxml--Gene
Caption: the patient described here have been reported to date. We have summarized them Table **2**  Reported cases of uniparental disomy in primary immunodeficienciesLYSTPRF1IFNGR1CD45LCKADACARD9CYBAIRF4LRBA

Paper: PMC6198091
